Gene lists read by software from the paper's tables and supplementary files (Rummagene). Names were converted to human gene symbols, whatever the organism studied; row order is not kept.

Genes (19): IRF7, CASP4, IBA57, LPAR2, FRMPD2, SLC30A9, CCM2, SMPD4, DNASE1L3, TMEM214, CCSER1, PABIR1, AGTR1, MAP6D1, BMP5, SESTD1, FHIP1A, NR3C2, TSPYL4
Column: srep44997.nxml--Gene
Caption: 10 under-expressed genes and their involvement in cancer hallmark biological processes is shown in **Table 1**  The performance of single gene-based threshold models developed using top overexpressed and under-expressed genes in early stage of ccRCC patients along with the brief description of molecular function and cancer hallmark biological process (Cancer hallmark GO term) associated with each geneROCNR3C2C1orf69FAM160A1FRMPD2BMP5TSPYL4SLC30A9FAM122ADNASE1L3FAM190APLEKHA9SMPD4AGTR1TMEM214CCM2MAP6D1SESTD1CASP4IRF7LPAR2

Paper: PMC5368637
